Paper: PMC9504989
Source: Rummagene, which extracts columns of genes from supplementary tables. Genes are given as human symbols even where the study used another organism, and not in the table's order.

Column: sensors-22-06843.nxml--Function; sensors-22-06843.nxml--Unnamed_0
Caption: average value (Mean) and the standard deviation (Std) of the results are recorded in **Table 6**  Results of unimodal, multimodal and shifted and rotated multimodal benchmark functionsF1StdR/TF2F3F4F5F6F7F8F9F10F11F12F13
Genes (10): ATP5PF F10 F11 F12 F2 F3 F5 F7 F8 F9
